Gene lists read by software from the paper's tables and supplementary files (Rummagene). Names were converted to human gene symbols, whatever the organism studied; row order is not kept.

Genes (8): IL4, CD8A, IL7R, NCAM1, CD19, CD4, IL17A, PTPRC
Column: AJI-92-e70015-s002.docx-0-Cell_marker

Paper: PMC11613301
